Source: Rummagene, which extracts columns of genes from supplementary tables. Genes are given as human symbols even where the study used another organism, and not in the table's order.

Genes (27): SSR1 RPS4X ATP5F1A COMT PHB1 SOD2 EIF5A S100A6 RPS9 TGM2 FTH1 CAPNS1 CAPN1 SFN KRT4 CLU GNAI2 ITGB1 RPS15A PRDX3 PTGES CAV1 CALR S100A11 ASPH GPNMB KRT5
Column: srep14684.nxml--Protein
Caption: samples: 14 positive regulators, 13 negative regulators, and 4 proteins involved in both processes (**Table 1**)  Cell proliferation proteinsPositive regulation of cell proliferationCALRCAPN1CAPNS1CDH13*CLUCOL18A1*EIF5AGNAI2ITGB1NME2*NPM1*PRDX3RPS15ARPS4XRPS9S100A6SSR1TGM2Negative regulation of cell proliferationASPHATP5A1CAV1COMTFTH1GPNMBKRT4KRT5PHBPTGESS100A11SFNSOD2

Paper: PMC4589773
